Paper: PMC6547541 (part 11 of 20)
Source: Rummagene, which extracts columns of genes from supplementary tables. Genes are given as human symbols even where the study used another organism, and not in the table's order.

Column: 13059_2019_1713_MOESM2_ESM.xlsx-Clo_UP-Unnamed_12
Caption: regulatory changes that are invisible to current analytical approaches. Thus, we generated healthy and T**2**  MSigDB enrichments for gene sets with altered centrality. (XLSX 14300 kb)
Genes (155): PRKD1, GALNT5, NOVA1, HIVEP3, LHFPL5, CELSR3, PPP1R3E, H3-3B, EIF2B2, CFAP65, CELF4, KCNN3, FRMD3, TTC32, VEGFB, MEIS3, SYT16, NIPAL1, PSD, SLC8A2, TMPRSS4, HLA-DQB1, HLA-DQB2, PODXL2, RIMBP2, C11orf71, SNCG, HSF4, VTA1, GPR19, MAPK8IP2, ZNF90, RASSF9, PKD1, PCDHB7, PF4, CHGB, DKC1, PALB2, FRMD5, GRM4, CACNA1B, RTL5, ZCCHC18, KIF1A, CALY, MTSS2, LYG2, PDZD4, SH2D3C, ZNF81, KIF5A, CASP2, PDCL3, SLC12A5, GAS1, DYNC1I1, FBXO41, SOX4, ZNF394, TMOD1, FGD2, PNPLA7, TNF, LHFPL4, EEF1A2, CFHR3, SSBP4, LARP1, NPDC1, OXNAD1, SLC25A5, CREB3, VWC2L, TMEM145, USP2, SGSM1, UMPS, NRG3, IFI27, XYLT2, APLP1, DLL4, SV2A, RAP1GAP2, RGS9, OTOGL, CACNA1A, CARMIL1, GIMAP2, PNMA8A, EDN2, FBLN7, ZFYVE21, MIS18A, EPOR, DEFB1, RGS11, NPAS3, PPFIA3, MCM5, MAP6, FAM117A, RHBDL2, RIC3, DLG4, DSCAM, SLC7A4, TSPAN2, KCNJ11, SCHIP1, OSGIN1, TTPA, MLXIPL, MAN1C1, DNAJA4, VWA5B2, RAB26, TMEM198, TCN1, NR6A1, CLIP3, HAGHL, PDZRN3, CAPZA1, CAND2, CENPW, TNK2, GRWD1, KLHL24, CCL20, TMEM63C, MAGEL2, RUFY3, LRRC10B, ZKSCAN3, ATP1A3, STMN3, FAM184A, PDXK, GAS2L3, OSBPL1A, TMEM175, GPN1, PADI3, DDOST, CARMIL2, RAB38, SDHB, PHF1, ATP8A1, CACNB2, TXK, SOBP, SAA2

Column: 13059_2019_1713_MOESM2_ESM.xlsx-Clo_UP-Unnamed_13
Caption: regulatory changes that are invisible to current analytical approaches. Thus, we generated healthy and T**2**  MSigDB enrichments for gene sets with altered centrality. (XLSX 14300 kb)
Genes (143): MAN1C1, SSBP4, NPAS3, SV2A, OSGIN1, RAB38, ZNF394, KLHL24, SYT16, SH2D3C, EIF2B2, DLG4, CACNA1B, EDN2, PNMA8A, VTA1, PF4, LYG2, TMEM63C, RUFY3, DLL4, FAM184A, PPP1R3E, H3-3B, KCNJ11, GAS1, ZNF90, MIS18A, TMEM175, PKD1, PPFIA3, OTOGL, KCNN3, NIPAL1, GRM4, DDOST, PDZRN3, CALY, GALNT5, SDHB, GAS2L3, RAB26, CFHR3, PSD, CACNA1A, TXK, MAGEL2, MAPK8IP2, SLC7A4, NPDC1, KIF1A, PRKD1, CHGB, SOBP, PDCL3, MCM5, GPR19, FRMD3, ZCCHC18, TMOD1, MTSS2, NRG3, HLA-DQB1, ZFYVE21, ZNF81, GPN1, HSF4, PDXK, OXNAD1, NOVA1, ZKSCAN3, IFI27, DNAJA4, GRWD1, TCN1, DEFB1, RIMBP2, CENPW, CREB3, SLC8A2, SAA2, PNPLA7, KIF5A, KLHDC7B, TMPRSS4, MAP6, CFAP65, CCL20, RIC3, PODXL2, EEF1A2, RASSF9, TNF, HAGHL, SNCG, CLIP3, PALB2, CELSR3, CAND2, EPOR, RHBDL2, LHFPL5, RGS11, SGSM1, DSCAM, USP2, SOX4, RGS9, STMN3, PCDHB7, ATP8A1, PADI3, NR6A1, SLC25A5, CELF4, HLA-DQB2, MLXIPL, RTL5, FBLN7, UMPS, MEIS3, PHF1, TTPA, FAM117A, DYNC1I1, CARMIL2, TTC32, FGD2, TSPAN2, LARP1, CACNB2, SCHIP1, RAP1GAP2, SLC12A5, TNK2, CARMIL1, VEGFB, FBLL1, HIVEP3, DKC1, OSBPL1A, FRMD5, XYLT2

Column: 13059_2019_1713_MOESM2_ESM.xlsx-Clo_UP-Unnamed_14
Caption: regulatory changes that are invisible to current analytical approaches. Thus, we generated healthy and T**2**  MSigDB enrichments for gene sets with altered centrality. (XLSX 14300 kb)
Genes (134): EPOR, CCL20, MAGEL2, PPFIA3, TTC32, IFI27, TMEM175, MAP6, UMPS, HSF4, HIVEP3, OTOGL, ZCCHC18, NR6A1, GALNT5, SAA2, TTPA, DLG4, KLHL24, SYT16, CACNA1B, GPN1, PDXK, FBLN7, XYLT2, DLL4, MCM5, DDOST, PHF1, PADI3, RIC3, PDZRN3, HLA-DQB1, GRM4, PALB2, SSBP4, MAPK8IP2, DYNC1I1, TMEM63C, EDN2, FGD2, RASSF9, DEFB1, GRWD1, USP2, LARP1, CACNB2, MIS18A, CLIP3, SLC12A5, HLA-DQB2, KLHDC7B, NIPAL1, RGS11, CARMIL2, PCDHB7, STMN3, OSBPL1A, PPP1R3E, ZFYVE21, DSCAM, TSPAN2, CHGB, PNPLA7, DKC1, SDHB, TXK, GAS1, PRKD1, OXNAD1, TMOD1, KIF5A, MTSS2, SV2A, RGS9, VWA5B2, SH2D3C, DNAJA4, FBXO41, SLC25A5, MLXIPL, ZKSCAN3, CELF4, SGSM1, ZNF90, FRMD5, VWC2L, SLC8A2, LHFPL5, OSGIN1, PSD, H3-3B, SOBP, CARMIL1, FBLL1, TNF, RIMBP2, CACNA1A, NPDC1, CELSR3, KCNN3, CREB3, PKD1, ZNF394, SLC7A4, KCNJ11, RAB38, TMEM198, KIF1A, TMEM145, SOX4, SNCG, MAN1C1, MEIS3, PNMA8A, GAS2L3, RAP1GAP2, RAB26, CFAP65, FRMD3, CALY, NRG3, NOVA1, PF4, GPR19, EEF1A2, NPAS3, VTA1, SCHIP1, TNK2, TMPRSS4, VEGFB, RUFY3, EIF2B2

Column: 13059_2019_1713_MOESM2_ESM.xlsx-Clo_UP-Unnamed_15
Caption: regulatory changes that are invisible to current analytical approaches. Thus, we generated healthy and T**2**  MSigDB enrichments for gene sets with altered centrality. (XLSX 14300 kb)
Genes (119): RAP1GAP2, ZFYVE21, SV2A, PHF1, SLC8A2, NPAS3, SCHIP1, DKC1, VWA5B2, RAB26, SLC7A4, CACNB2, OSBPL1A, TMEM175, DSCAM, HSF4, PNPLA7, SYT16, FRMD5, CARMIL2, RHBDL2, EPOR, MCM5, VEGFB, PCDHB7, SNCG, PSD, SLC12A5, NOVA1, TMOD1, PODXL2, GRM4, MAP6, RUFY3, MLXIPL, DDOST, TSPAN2, GRWD1, MAGEL2, DNAJA4, FGD2, HLA-DQB2, ZCCHC18, MAPK8IP2, RIMBP2, NIPAL1, CACNA1B, EEF1A2, H3-3B, SDHB, PF4, PRKD1, ZKSCAN3, PPFIA3, FAM184A, LARP1, PDCL3, SH2D3C, RASSF9, KCNN3, CREB3, KCNJ11, TNF, GAS2L3, GAS1, MAN1C1, XYLT2, OSGIN1, CELSR3, SGSM1, SSBP4, TNK2, NPDC1, PKD1, HLA-DQB1, TCN1, TTPA, DYNC1I1, SOBP, TTC32, FAM117A, PADI3, SOX4, MEIS3, IFI27, STMN3, KIF5A, TXK, VWC2L, TMPRSS4, KIF1A, PNMA8A, FRMD3, CARMIL1, PALB2, HIVEP3, PPP1R3E, GALNT5, USP2, RGS9, DLL4, PDXK, DLG4, KLHL24, SLC25A5, RAB38, NR6A1, RIC3, LHFPL5, EIF2B2, NRG3, MIS18A, EDN2, CLIP3, RGS11, UMPS, VTA1, LYG2, TMEM63C

Column: 13059_2019_1713_MOESM2_ESM.xlsx-Clo_UP-Unnamed_16
Caption: regulatory changes that are invisible to current analytical approaches. Thus, we generated healthy and T**2**  MSigDB enrichments for gene sets with altered centrality. (XLSX 14300 kb)
Genes (104): PPFIA3, SSBP4, RIMBP2, USP2, SLC12A5, TMPRSS4, PNPLA7, UMPS, GAS2L3, PDZRN3, HAGHL, FAM117A, PPP1R3E, MAN1C1, SCHIP1, PSD, MAPK8IP2, ZFYVE21, MEIS3, KIF1A, PDXK, KCNN3, TTPA, RGS11, H3-3B, RAP1GAP2, GAS1, DYNC1I1, FBLN7, OSBPL1A, EDN2, LHFPL5, NRG3, MCM5, SAA2, PADI3, TNK2, TXK, EEF1A2, MAGEL2, TNF, ZKSCAN3, NOVA1, CALY, TMEM175, MLXIPL, KIF5A, FRMD5, CARMIL1, SLC25A5, TMOD1, FGD2, MAP6, RHBDL2, DLG4, VWC2L, KLHL24, SOBP, RASSF9, RAB26, SNCG, PDCL3, KCNJ11, EIF2B2, LARP1, IFI27, GRM4, HSF4, EPOR, SYT16, STMN3, TMEM145, FAM184B, HLA-DQB2, CACNB2, XYLT2, SH2D3C, RGS9, VEGFB, HLA-DQB1, ZNF394, PRKD1, PALB2, SLC8A2, TSPAN2, TMEM63C, SOX4, RUFY3, NPAS3, SDHB, FBLL1, SV2A, FAM184A, NIPAL1, DSCAM, CARMIL2, VTA1, PKD1, DEFB1, OXNAD1, NR6A1, PHF1, PF4, RAB38

Column: 13059_2019_1713_MOESM2_ESM.xlsx-Clo_UP-Unnamed_17
Caption: regulatory changes that are invisible to current analytical approaches. Thus, we generated healthy and T**2**  MSigDB enrichments for gene sets with altered centrality. (XLSX 14300 kb)
Genes (91): PODXL2, GRM4, TMOD1, EPOR, GIMAP2, DLG4, KIF5A, NR6A1, RGS11, CLIP3, HLA-DQB2, NPAS3, SOX4, RASSF9, HIVEP3, SGSM1, DLL4, MAN1C1, RAB26, PNPLA7, SOBP, SAA2, LARP1, HLA-DQB1, SLC12A5, RHBDL2, MLXIPL, PALB2, FGD2, PHF1, USP2, TXK, SH2D3C, UMPS, IFI27, CARMIL1, KIF1A, MCM5, TSPAN2, NRG3, TTPA, OSBPL1A, SLC7A4, FBLN7, MIS18A, MAPK8IP2, HSF4, SLC25A5, CARMIL2, TNF, PSD, PDZRN3, LYG2, EDN2, KCNN3, ZKSCAN3, PPFIA3, MEIS3, RUFY3, TNK2, PDXK, KCNJ11, MAGEL2, RAB38, EEF1A2, ZNF90, SDHB, NOVA1, STMN3, XYLT2, RIC3, PRKD1, FBXO41, PKD1, RGS9, PF4, RAP1GAP2, SNCG, MAP6, TMEM63C, LHFPL4, TMEM175, GPR19, LHFPL5, VEGFB, SV2A, ZNF394, SCHIP1, SLC8A2, FRMD5, VTA1

Column: 13059_2019_1713_MOESM2_ESM.xlsx-Clo_UP-Unnamed_18
Caption: regulatory changes that are invisible to current analytical approaches. Thus, we generated healthy and T**2**  MSigDB enrichments for gene sets with altered centrality. (XLSX 14300 kb)
Genes (94): SLC12A5, MEIS3, SSBP4, PALB2, NRG3, GRM4, STMN3, TMEM175, SNCG, XYLT2, LHFPL5, ZFYVE21, PNPLA7, FRMD5, KCNJ11, TNK2, CARMIL2, RAB38, KLHL24, SDHB, CARMIL1, PHF1, SCHIP1, CREB3, SAA2, RASSF9, MIS18A, RIC3, PF4, EIF2B2, GAS1, PDCL3, SLC8A2, SH2D3C, RIMBP2, MAPK8IP2, MAN1C1, DLL4, EPOR, TTPA, UMPS, RAP1GAP2, PDXK, RGS9, USP2, PSD, TSPAN2, MAP6, PODXL2, SLC7A4, VWC2L, H3-3B, LARP1, VTA1, RUFY3, SOX4, ZKSCAN3, FRMD3, SGSM1, OSBPL1A, ZNF90, SV2A, GPR19, TMOD1, EDN2, KCNN3, TNF, KIF5A, VEGFB, GPN1, MLXIPL, OTOGL, NR6A1, PKD1, HIVEP3, TCN1, MTSS2, MAGEL2, SLC25A5, RGS11, PPFIA3, SOBP, HLA-DQB2, TMPRSS4, LYG2, TXK, EEF1A2, PRKD1, NIPAL1, KIF1A, RAB26, SYT16, FGD2, OSGIN1

Column: 13059_2019_1713_MOESM2_ESM.xlsx-Clo_UP-Unnamed_19
Caption: regulatory changes that are invisible to current analytical approaches. Thus, we generated healthy and T**2**  MSigDB enrichments for gene sets with altered centrality. (XLSX 14300 kb)
Genes (75): OSBPL1A, KCNJ11, RGS11, MIS18A, HSF4, MLXIPL, KIF5A, PDZRN3, OXNAD1, TNF, VWC2L, CARMIL2, OTOGL, RGS9, VEGFB, SOBP, TSPAN2, MCM5, ZKSCAN3, EIF2B2, RUFY3, NPAS3, H3-3B, NOVA1, MTSS2, RASSF9, ZNF394, IFI27, MAGEL2, DLG4, RAB26, TMEM175, GPR19, SV2A, KCNN3, MAP6, TTPA, FAM117A, PHF1, LHFPL5, MAN1C1, MAPK8IP2, SNCG, SLC12A5, PF4, PADI3, PRKD1, KIF1A, NRG3, RIC3, USP2, SLC25A5, TNK2, RAB38, GRM4, FGD2, UMPS, PKD1, PNMA8A, TCN1, EDN2, SH2D3C, PSD, CARMIL1, RAP1GAP2, VTA1, SLC7A4, STMN3, NR6A1, GALNT5, TXK, NIPAL1, SLC8A2, TMOD1, SOX4

Column: 13059_2019_1713_MOESM2_ESM.xlsx-Clo_UP-Unnamed_20
Caption: regulatory changes that are invisible to current analytical approaches. Thus, we generated healthy and T**2**  MSigDB enrichments for gene sets with altered centrality. (XLSX 14300 kb)
Genes (76): GPR19, RGS9, SLC12A5, ZFYVE21, UMPS, VWC2L, XYLT2, NR6A1, CARMIL2, IFI27, MAPK8IP2, GAS1, PDXK, SLC7A4, PF4, LYG2, SV2A, TXK, NIPAL1, RIC3, TCN1, PODXL2, KIF5A, SNCG, USP2, SGSM1, KCNJ11, SLC8A2, FRMD5, OSGIN1, FGD2, RGS11, TTPA, NOVA1, HSF4, SCHIP1, ZNF394, RAP1GAP2, MAP6, TSPAN2, OSBPL1A, RUFY3, PDCL3, LRRC10B, SAA2, TNF, MLXIPL, PRKD1, TMEM63C, KIF1A, NRG3, PKD1, PPFIA3, MIS18A, NPAS3, MEIS3, PHF1, VTA1, SLC25A5, PSD, SOBP, PNPLA7, SYT16, STMN3, VEGFB, KLHL24, GRM4, TMOD1, TNK2, ZKSCAN3, SOX4, VWA5B2, RAB38, TMEM175, RAB26, RIMBP2

Column: 13059_2019_1713_MOESM2_ESM.xlsx-Clo_UP-Unnamed_21
Caption: regulatory changes that are invisible to current analytical approaches. Thus, we generated healthy and T**2**  MSigDB enrichments for gene sets with altered centrality. (XLSX 14300 kb)
Genes (66): HSF4, RAP1GAP2, RGS9, VTA1, PDXK, PRKD1, RHBDL2, VEGFB, ZKSCAN3, MTSS2, VWC2L, MLXIPL, RUFY3, SLC8A2, SSBP4, TNF, PSD, RASSF9, UMPS, MCM5, IFI27, NRG3, TXK, SLC25A5, TMEM63C, ZNF81, SH2D3C, USP2, SOX4, PKD1, RIC3, CARMIL1, PHF1, ZNF90, PDZD4, PPP1R3E, RAB26, GRM4, PF4, NR6A1, MAPK8IP2, SNCG, SLC12A5, PDCL3, SYT16, KIF5A, CARMIL2, SV2A, TNK2, KCNJ11, XYLT2, LHFPL4, SOBP, TMEM175, STMN3, RAB38, MEIS3, SGSM1, TMPRSS4, PNPLA7, MAP6, OSBPL1A, LHFPL5, TSPAN2, HLA-DQB1, ZCCHC18

Column: 13059_2019_1713_MOESM2_ESM.xlsx-Clo_UP-Unnamed_22
Caption: regulatory changes that are invisible to current analytical approaches. Thus, we generated healthy and T**2**  MSigDB enrichments for gene sets with altered centrality. (XLSX 14300 kb)
Genes (62): UMPS, SLC8A2, PPFIA3, PSD, RGS11, MTSS2, MCM5, PKD1, TSPAN2, PHF1, OSGIN1, KCNN3, TMEM145, RAB26, KCNJ11, XYLT2, SDHB, VEGFB, NR6A1, KLHL24, ZNF90, PRKD1, TMOD1, NRG3, MLXIPL, CARMIL1, TMEM175, MAPK8IP2, SH2D3C, SV2A, LYG2, SCHIP1, STMN3, ZFYVE21, RTL5, SNCG, RIMBP2, LHFPL5, HLA-DQB2, RAB38, CARMIL2, RUFY3, ZKSCAN3, SLC12A5, TMEM63C, SAA2, PF4, USP2, SOBP, TNF, SOX4, RGS9, IFI27, TXK, RAP1GAP2, SLC25A5, VTA1, VWC2L, RASSF9, RIC3, NPAS3, TNK2

Column: 13059_2019_1713_MOESM2_ESM.xlsx-Clo_UP-Unnamed_23
Caption: regulatory changes that are invisible to current analytical approaches. Thus, we generated healthy and T**2**  MSigDB enrichments for gene sets with altered centrality. (XLSX 14300 kb)
Genes (52): KCNJ11, RGS11, PRKD1, NRG3, UMPS, MAPK8IP2, TTPA, SSBP4, VEGFB, SLC12A5, PODXL2, SGSM1, MAP6, TMEM63C, XYLT2, TMOD1, TNF, SLC25A5, PPFIA3, TXK, CARMIL2, PDXK, STMN3, NIPAL1, RAB26, USP2, TMEM175, LARP1, PF4, SH2D3C, SOX4, NPDC1, MAGEL2, PKD1, RIC3, RASSF9, SOBP, SNCG, TSPAN2, RUFY3, VWC2L, MEIS3, KCNN3, SYT16, RGS9, PALB2, SLC7A4, LHFPL5, SV2A, RAB38, TNK2, SLC8A2

Column: 13059_2019_1713_MOESM2_ESM.xlsx-Clo_UP-Unnamed_24
Caption: regulatory changes that are invisible to current analytical approaches. Thus, we generated healthy and T**2**  MSigDB enrichments for gene sets with altered centrality. (XLSX 14300 kb)
Genes (47): TNF, PF4, TMPRSS4, RAB38, RUFY3, SCHIP1, TMEM198, SOBP, CARMIL2, TTPA, NPDC1, VEGFB, PKD1, MAPK8IP2, SH2D3C, MTSS2, VWC2L, VTA1, SSBP4, NR6A1, TXK, SLC7A4, PDCL3, SLC12A5, PSD, TSPAN2, SAA2, USP2, TMOD1, RIMBP2, STMN3, SLC25A5, SLC8A2, PODXL2, KLHL24, RASSF9, PRKD1, SOX4, TMEM145, TCN1, RHBDL2, OTOGL, RGS9, SNCG, SYT16, SV2A, TMEM175

Column: 13059_2019_1713_MOESM2_ESM.xlsx-Clo_UP-Unnamed_25
Caption: regulatory changes that are invisible to current analytical approaches. Thus, we generated healthy and T**2**  MSigDB enrichments for gene sets with altered centrality. (XLSX 14300 kb)
Genes (36): NRG3, SYT16, SNCG, RAP1GAP2, TTC32, TNF, TMEM175, TNK2, VWC2L, RGS9, RAB26, TMOD1, SH2D3C, SV2A, PRKD1, PADI3, PSD, TTPA, TMPRSS4, PPFIA3, STMN3, SOX4, CARMIL2, NR6A1, SOBP, MAPK8IP2, USP2, TCN1, XYLT2, PDCL3, RUFY3, VEGFB, RIC3, SLC8A2, PF4, MEIS3

Column: 13059_2019_1713_MOESM2_ESM.xlsx-Clo_UP-Unnamed_26
Caption: regulatory changes that are invisible to current analytical approaches. Thus, we generated healthy and T**2**  MSigDB enrichments for gene sets with altered centrality. (XLSX 14300 kb)
Genes (33): SV2A, TTPA, SGSM1, MIS18A, RASSF9, PKD1, STMN3, RAB26, SSBP4, TMOD1, TCN1, SLC25A5, VEGFB, RAB38, TMEM198, TMEM175, UMPS, PHF1, RUFY3, USP2, CARMIL2, PSD, TNF, PF4, TNK2, ZCCHC18, SOX4, TSPAN2, PPFIA3, RAP1GAP2, SOBP, SLC12A5, TXK

Column: 13059_2019_1713_MOESM2_ESM.xlsx-Clo_UP-Unnamed_27
Caption: regulatory changes that are invisible to current analytical approaches. Thus, we generated healthy and T**2**  MSigDB enrichments for gene sets with altered centrality. (XLSX 14300 kb)
Genes (27): TMPRSS4, SLC8A2, VTA1, TNK2, TXK, TMEM63C, UMPS, TMOD1, USP2, SOX4, STMN3, ZCCHC18, RAP1GAP2, SLC12A5, RGS9, XYLT2, ZKSCAN3, PSD, PRKD1, PKD1, ZFYVE21, ZNF81, TNF, SNCG, VWC2L, VEGFB, TMEM175

Column: 13059_2019_1713_MOESM2_ESM.xlsx-Clo_UP-Unnamed_28
Caption: regulatory changes that are invisible to current analytical approaches. Thus, we generated healthy and T**2**  MSigDB enrichments for gene sets with altered centrality. (XLSX 14300 kb)
Genes (24): SH2D3C, TNK2, PRKD1, TMEM63C, USP2, SLC25A5, RIMBP2, CARMIL2, ZFYVE21, RAB38, PSD, SOBP, SOX4, VTA1, RGS11, TNF, ZKSCAN3, SLC12A5, RIC3, TXK, VEGFB, TTPA, SV2A, XYLT2

Column: 13059_2019_1713_MOESM2_ESM.xlsx-Clo_UP-Unnamed_29
Caption: regulatory changes that are invisible to current analytical approaches. Thus, we generated healthy and T**2**  MSigDB enrichments for gene sets with altered centrality. (XLSX 14300 kb)
Genes (18): SH2D3C, CARMIL2, SLC8A2, TSPAN2, TNF, STMN3, VEGFB, RGS9, RAB26, TMOD1, RAP1GAP2, SYT16, SLC7A4, VTA1, RUFY3, SLC12A5, XYLT2, TTPA

Column: 13059_2019_1713_MOESM2_ESM.xlsx-Clo_UP-Unnamed_30
Caption: regulatory changes that are invisible to current analytical approaches. Thus, we generated healthy and T**2**  MSigDB enrichments for gene sets with altered centrality. (XLSX 14300 kb)
Genes (16): RAP1GAP2, SLC25A5, VEGFB, TSPAN2, RUFY3, RGS11, ZFYVE21, TNK2, CARMIL2, SLC8A2, SLC12A5, SOX4, SGSM1, SNCG, TXK, TNF

Column: 13059_2019_1713_MOESM2_ESM.xlsx-Clo_UP-Unnamed_31
Caption: regulatory changes that are invisible to current analytical approaches. Thus, we generated healthy and T**2**  MSigDB enrichments for gene sets with altered centrality. (XLSX 14300 kb)
Genes (11): SLC8A2, VWC2L, TMEM198, SOX4, RUFY3, RGS9, VEGFB, SH2D3C, SLC7A4, TNF, SLC12A5

Column: 13059_2019_1713_MOESM2_ESM.xlsx-Clo_UP-Unnamed_32
Caption: regulatory changes that are invisible to current analytical approaches. Thus, we generated healthy and T**2**  MSigDB enrichments for gene sets with altered centrality. (XLSX 14300 kb)
Genes (8): SLC8A2, SLC12A5, TTPA, SGSM1, SNCG, SOX4, TSPAN2, TNF

Column: 13059_2019_1713_MOESM2_ESM.xlsx-Clo_UP-Unnamed_33
Caption: regulatory changes that are invisible to current analytical approaches. Thus, we generated healthy and T**2**  MSigDB enrichments for gene sets with altered centrality. (XLSX 14300 kb)
Genes (7): STMN3, SLC25A5, SNCG, VWC2L, TXK, SH2D3C, USP2

Column: 13059_2019_1713_MOESM2_ESM.xlsx-Clo_UP-Unnamed_34
Caption: regulatory changes that are invisible to current analytical approaches. Thus, we generated healthy and T**2**  MSigDB enrichments for gene sets with altered centrality. (XLSX 14300 kb)
Genes (6): SNCG, SV2A, VEGFB, STMN3, SOX4, TNF

Column: 13059_2019_1713_MOESM2_ESM.xlsx-Clo_UP-Unnamed_35
Caption: regulatory changes that are invisible to current analytical approaches. Thus, we generated healthy and T**2**  MSigDB enrichments for gene sets with altered centrality. (XLSX 14300 kb)
Genes (6): TXK, SOX4, XYLT2, TNF, SV2A, SSBP4

Column: 13059_2019_1713_MOESM2_ESM.xlsx-Clo_DN-Unnamed_9
Caption: regulatory changes that are invisible to current analytical approaches. Thus, we generated healthy and T**2**  MSigDB enrichments for gene sets with altered centrality. (XLSX 14300 kb)
Genes (374): CROCC, SARS2, PMM2, PORCN, CCDC88B, RPS6KB2, DDX6, HSBP1L1, SMPDL3B, FDXR, ZMIZ2, TAF1D, SLC2A8, TXNRD2, REXO1, ARL8A, IREB2, ANKRD30BL, H2AC6, HIRA, BICRA, SP1, NEK3, FBRS, ATRN, AKAP8, CRAT, NME2, OPLAH, SYVN1, OCEL1, TTC38, RPL39, JAG2, DDX27, LIAT1, RPS6KA4, RPS2, NAA10, SEMA4B, TRIB2, SCRIB, TMEM129, ATF7, NOP14, PRCC, HMGXB3, CTSC, SLC22A9, MBD6, CAMK1D, LANCL2, PIP5K1C, CC2D1A, CCNE1, MLXIP, FAM168B, POLD1, MBD2, DMWD, ALAD, JOSD1, ZBTB16, RLIM, SETMAR, NCAPD2, ADD3, EMID1, BCAR1, U2AF2, ZNF609, PIGO, PLEC, TRABD, SHPK, KLRF1, ZNF768, CDR2, SLC25A16, SYMPK, GRHPR, DHX34, MYBBP1A, NPAS2, ANAPC1, PBX1, GFUS, GATC, MTA2, RPIA, SLC39A7, H1-2, SETD1B, KLC4, RNF167, UBXN8, STOX1, ZNF710, ATP13A1, DECR2, MCM3AP, TCF19, MGLL, MPV17L, TMEM134, TTC23, ARRB2, NOC4L, MLLT1, MEN1, CDC34, MPP7, MCU, PTK2B, SEC24B, GSTM1, POLR2H, CIC, ZNF598, GPRC5C, DPP9, TMEM63B, PTPA, TTLL5, RASL11A, RFT1, DDX11, DGAT1, RABEP2, ARSB, GNPTAB, SRRD, TICAM1, ORC1, ATP2B4, PRKDC, EIF2AK4, FKBP15, TBCD, SEMA4G, RANBP10, KCNMB3, WIPF2, CHEK2, GGA3, SLC66A2, MKNK2, KLHL18, GOLIM4, SRCAP, DDX49, MCCC2, EMSY, SLC31A1, KHSRP, PEX26, GET4, MED25, PARP10, AKAP1, PDSS2, VHL, COBLL1, SH3BP5L, TAF1C, CSRP1, SULT1A1, TLCD2, OTC, ADNP2, TRIM8, COQ4, NACC1, CTNND1, WIPI2, GSTM4, DDA1, SPRED2, ALDH7A1, H1-0, NUP85, PGPEP1, USP42, CCDC9, FBLN5, AVPI1, OR2A7, C20orf96, TP53INP1, SELENOO, ERF, TAF8, NOL6, CHAF1A, GFER, SHKBP1, ASL, ZNF326, PHETA1, MAD1L1, MCAT, OXER1, CARM1, NIPAL2, SAMHD1, DHX37, POLR2A, HCFC1, DELE1, TCERG1, TBC1D13, ZFHX3, CIAPIN1, SPRY1, SLC35D2, ADAT3, SPAG9, EEF2K, DDX43, OSBPL7, SPTY2D1, ABCF1, RPL22L1, UTP14A, MAP2K3, ARHGEF1, NAA60, SPAG17, TOMM40, HM13, DAGLA, CES2, ZNF384, WDR13, MBTD1, MRPS16, TMEM82, GANAB, GNPNAT1, ZNF440, MAGOH, MAPK7, PABPC4, FBP1, TP53I11, E2F1, SLC4A2, FAM89A, SNRPA, ATAD3A, VARS2, CSNK1G2, TFE3, ZFAND3, ZBTB7A, CBX4, CTU1, EDEM2, OTUD7B, MRTFA, BAX, EPOP, AKT2, MCM7, MRI1, SLC25A15, PDCD11, RB1CC1, DMKN, DUS3L, PCSK7, FMO5, CLPB, ARHGEF19, TLNRD1, PHRF1, MUC3A, FZD2, GPR137C, SLC25A19, NADK, CCDC120, INTS1, IL17RE, ORMDL3, MON1B, HES6, POLR3H, OGFR, NET1, IRAK1, BCL6, SNRNP70, ZNF362, WIZ, TTLL12, BAP1, EXOSC5, ATF5, RNF144A, CRIP3, NDST1, AGBL5, TRIM62, MIDN, ALDH2, STX5, BCKDK, JMJD8, INTS11, ITPRID2, SCYL1, PTDSS2, PPRC1, KDM2A, MGRN1, ENGASE, HEXD, GSTA3, CLASRP, CTIF, DENND2B, MTR, C11orf24, PCNX3, ARHGAP21, PPP1R16A, HNRNPUL1, GAK, BRAT1, RBPJ, RPUSD1, BRD2, SBF1, PROSER1, TTC31, TRIM36, KBTBD12, CAMK1, MUC4, ULBP2, LTBR, CTDSP1, NOXA1, CACHD1, FAM3A, MAPKAPK3, ZC3H7B, TCFL5, GTF2H4, ITPKA, RNPEPL1, HAMP, ZNF629, SLC25A30, ANKS6, MMACHC, IRF7, RAPGEF1, SPSB3, STIM1, MTG1, APOBEC3F, ZNF524, NOM1, RIPOR1, PPCDC, TMEM223, NCOA2, PGAP3, FYRD1, INPPL1, ZNF664, TMEM201

Column: 13059_2019_1713_MOESM2_ESM.xlsx-Clo_DN-Unnamed_10
Caption: regulatory changes that are invisible to current analytical approaches. Thus, we generated healthy and T**2**  MSigDB enrichments for gene sets with altered centrality. (XLSX 14300 kb)
Genes (381): NOC4L, DDA1, GATC, COQ4, VARS2, PEX26, DAGLA, HES6, EMID1, ZFHX3, KLRF1, MPV17L, SLC35E1, PHRF1, POLR2A, HSBP1L1, AVPI1, DECR2, DDX11, PTK2B, TAF1D, IL17RE, TCERG1, MGLL, EIF2AK4, CHAF1A, ARL8A, SLC2A8, NIPAL2, CAMK1D, MRTFA, PIP5K1C, CDR2, STIM1, MCU, LANCL2, CCDC9, PTDSS2, PPP1R16A, ITPRID2, ATRN, CCDC120, ITPKA, RPL22L1, SMPDL3B, CDC34, OCEL1, GTF2H4, GOLIM4, BCKDK, PRKDC, ALDH7A1, ZNF384, ATP13A1, ATP2B4, BICRA, PABPC4, MTR, ALAD, CHEK2, TXNRD2, SHPK, OTUD7B, TRIM8, AKAP1, SEMA4B, RNF167, TRABD, MPP7, BRD2, ZNF326, DUS3L, ZMIZ2, CRIP3, GGA3, TMEM82, MUC3A, NOM1, GFUS, KCNMB3, DDX27, TLCD2, BRAT1, MAGOH, DELE1, NUP85, PPCDC, RLIM, HCFC1, HNRNPUL1, OPLAH, KDM2A, TMEM201, SHKBP1, FMO5, SLC39A7, TCF19, USP42, MCM3AP, UTP14A, BAP1, TTLL5, TRIB2, NOXA1, REXO1, NME2, MBTD1, SLC25A30, DHX37, MON1B, ARHGEF1, INTS1, CC2D1A, SPSB3, SNRPA, FAM168B, ANKS6, MLLT1, SLC35D2, ZNF524, ZNF609, JMJD8, ZBTB7A, INTS11, TTC38, H1-2, DENND2B, FAM3A, ZNF213, MLXIP, ADAT3, NEK3, CROCC, GSTM4, CARM1, TMEM63B, MTG1, FAM89A, POLD1, DHX34, BCAR1, CSRP1, ATAD3A, TRIM36, TLNRD1, NOL6, PLEC, PROSER1, FDXR, RIPOR1, ANKRD30BL, CACHD1, E2F1, DGAT1, PGAP3, CRAT, NADK, ZBTB16, GSTM1, DDX43, RPIA, MCCC2, PCSK7, SPAG17, OGFR, RNPEPL1, GRHPR, VHL, IRF7, STOX1, TP53INP1, PHETA1, TMEM129, HMGXB3, CSNK1G2, FBRS, AKAP8, CAMK1, SETD1B, DMKN, ZNF577, AGBL5, PDCD11, MKNK2, RPS6KB2, APOBEC3F, ARSB, PMM2, DDX49, GANAB, TBC1D13, LTBR, ADNP2, MIDN, SBF1, MUC4, CTIF, KBTBD12, NAA10, ZSCAN5A, TMEM220, JAG2, CCDC88B, MAPKAPK3, PCNX3, PBX1, TP53I11, IRAK1, IREB2, NET1, PGPEP1, ENGASE, BAX, SPRY1, ALDH2, U2AF2, MYBBP1A, H1-0, TAF8, TFE3, FBP1, SLC31A1, CIAPIN1, POLR2H, EPOP, SELENOO, TAF1C, GET4, DPP9, GNPTAB, MEN1, SCYL1, TOMM40, PTPA, TBCD, HEXD, ZNF664, EEF2K, AKT2, MBD6, TICAM1, RAPGEF1, WDR13, PRCC, CIC, ZNF768, SLC4A2, SCRIB, FYRD1, EXOSC5, ATF7, ULBP2, ZC3H7B, TRIM62, ZFAND3, ARHGEF19, RPS6KA4, SPAG9, ADD3, WDR93, MAP2K3, EMSY, HM13, CBX4, KLC4, ZNF362, ZNF629, RASL11A, OSBPL7, SEMA4G, SLC66A2, SLC22A9, SETMAR, TMEM134, CTSC, ZNF598, TMEM223, PARP10, PORCN, FBLN5, TTC23, SARS2, CES2, SH3BP5L, C11orf24, ZNF710, ERF, NAA60, MAPK7, TOMM40L, KHSRP, SRCAP, SPRED2, GAK, GSTA3, FZD2, CTDSP1, COBLL1, MCM7, SAMHD1, WIZ, LIAT1, MMACHC, ORMDL3, POLR3H, EDEM2, MRPS16, SRRD, DDX6, RBPJ, GPR137C, CLASRP, ANAPC1, RABEP2, NCAPD2, RFT1, MGRN1, RPS2, OR2A7, ARRB2, C20orf96, BCL6, CTNND1, NOP14, DMWD, CTU1, MED25, NDST1, WIPF2, RPUSD1, OTC, GNPNAT1, PPRC1, RNF144A, MTA2, GFER, SNRNP70, INPPL1, CCNE1, ATF5, NACC1, RANBP10, WIPI2, PIGO, STX5, SYVN1, NPAS2, MCAT, ZNF444, RPL39, HAMP, PDSS2, ARHGAP21, TTLL12, KLHL18, SULT1A1, SLC25A19, GPRC5C, SYMPK, FKBP15, MAD1L1, SPTY2D1, CLPB, TCFL5, SLC25A16, RB1CC1, SCAF1, JOSD1, NUDT22, UBXN8, HIRA, ASL, SEC24B, ORC1, H2AC6, NCOA2, MBD2, SP1, MRI1, OXER1, SLC25A15

Column: 13059_2019_1713_MOESM2_ESM.xlsx-Clo_DN-Unnamed_11
Caption: regulatory changes that are invisible to current analytical approaches. Thus, we generated healthy and T**2**  MSigDB enrichments for gene sets with altered centrality. (XLSX 14300 kb)
Genes (379): PEX26, CAMK1, EXOSC5, ZMIZ2, CTIF, KLHL18, E2F1, PGAP3, SLC39A7, HEXD, MBTD1, DMKN, SLC2A8, DDX11, GNPTAB, MTR, LTBR, KHSRP, MLLT1, TRIM8, NME2, ARL8A, ZNF326, SLC25A16, ANAPC1, RNF144A, GAK, C11orf24, TP53INP1, EIF2AK4, KCNMB3, NADK, TTC31, ZNF710, ARHGAP21, CROCC, RPS6KA4, SLC35D2, ZNF598, MUC4, MMACHC, ZNF444, CSRP1, SPSB3, ZFAND3, BAX, PORCN, GSTM1, GET4, PDSS2, EPOP, PLEC, SLC25A15, INTS11, PPCDC, SLC25A30, SEC24B, C20orf96, TRIM62, RASL11A, TOMM40L, MON1B, ZNF440, MCM7, ZNF213, NIPAL2, PARP10, TP53I11, ATP2B4, FZD2, TCFL5, OGFR, CHAF1A, NACC1, OPLAH, JAG2, CAMK1D, ZNF609, FAM89A, ALDH2, SLC31A1, SLC25A19, CBX4, FDXR, DMWD, EMSY, MAD1L1, MAGOH, FAM3A, CRAT, TAF1D, TRIB2, FBLN5, RNPEPL1, MAPKAPK3, NAA10, HNRNPUL1, COQ4, CDC34, ZSCAN5A, DDA1, SPRY1, PRCC, MLXIP, GFER, AVPI1, WIZ, ZBTB16, RANBP10, HM13, PCSK7, ARRB2, INPPL1, MCM3AP, MRPS16, POLR2A, MCCC2, IL17RE, DUS3L, RIPOR1, RB1CC1, SYMPK, MGLL, TFE3, MRI1, MCU, SLC66A2, MRTFA, PHETA1, CDR2, ATF7, NOXA1, TTLL12, RBPJ, OSBPL7, TMEM63B, CARM1, SP1, H1-2, CIAPIN1, COBLL1, GPRC5C, PPP1R16A, USP42, GANAB, ZNF629, PTDSS2, IREB2, GATC, TMEM82, SMPDL3B, MIDN, TMEM134, CES2, OR2A7, TTC23, SHPK, KLC4, SRRD, SARS2, EMID1, MKNK2, BAP1, SETD1B, NOC4L, ZNF384, TBC1D13, MBD6, NUDT22, MPP7, PIGO, FBRS, GTF2H4, PBX1, TMEM223, HSBP1L1, MUC3A, U2AF2, TXNRD2, PTK2B, WDR93, TOMM40, MTG1, DGAT1, TLNRD1, HCFC1, SCYL1, PIP5K1C, RPS6KB2, NCAPD2, MBD2, GGA3, DDX6, TRIM36, CTU1, AKAP1, RPIA, CCDC120, JOSD1, TCF19, PGPEP1, RFT1, APOBEC3F, NPAS2, CCNE1, GSTM4, CIC, ALAD, ANKS6, MAP2K3, STIM1, PTPA, ENGASE, GFUS, LIAT1, SULT1A1, NET1, SEMA4B, GPR137C, FMO5, HAMP, REXO1, GRHPR, SCAF1, NOP14, ARHGEF19, POLD1, CHEK2, RABEP2, ARSB, SPAG9, MAPK7, H1-0, SH3BP5L, PDCD11, SPRED2, SPAG17, ZNF664, JMJD8, OCEL1, PROSER1, SLC35E1, EDEM2, RPS2, ZNF524, NEK3, ALDH7A1, UBXN8, FKBP15, RPL39, GSTA3, NOL6, IRAK1, ERF, CCDC88B, CTDSP1, DAGLA, GOLIM4, CTNND1, ITPKA, AGBL5, TICAM1, SLC22A9, VHL, TRABD, FYRD1, TMEM129, AKT2, RAPGEF1, TMEM220, CLASRP, WIPF2, DECR2, CCDC9, MED25, RPUSD1, INTS1, FAM168B, ZFHX3, TTLL5, SAMHD1, BICRA, GNPNAT1, NUP85, SCRIB, SELENOO, TAF1C, WDR13, ATRN, TMEM201, KDM2A, TTC38, PMM2, MPV17L, POLR3H, ZC3H7B, EEF2K, DHX34, DELE1, SBF1, LANCL2, PPRC1, SYVN1, TLCD2, SNRNP70, STOX1, OTC, ARHGEF1, KBTBD12, MCAT, VARS2, NDST1, RLIM, ZNF837, NOM1, WIPI2, ULBP2, SHKBP1, NCOA2, ZBTB7A, DHX37, ITPRID2, PHRF1, ZNF768, ORC1, NAA60, DDX27, BCL6, MEN1, DDX49, ORMDL3, PABPC4, MTA2, SLC4A2, POLR2H, CLPB, ZNF362, SNRPA, OXER1, DDX43, DPP9, ATF5, BCAR1, CC2D1A, ATAD3A, FBP1, TAF8, STX5, ATP13A1, CTSC, TCERG1, ASL, PCNX3, UTP14A, BCKDK, SRCAP, HIRA, HMGXB3, RPL22L1, OTUD7B, CACHD1, BRD2, SPTY2D1, AKAP8, RNF167, CRIP3, SETMAR, KLRF1, CSNK1G2, IRF7, HES6, MGRN1, BRAT1, SEMA4G, H2AC6, PRKDC, DENND2B, TBCD, MYBBP1A

Column: 13059_2019_1713_MOESM2_ESM.xlsx-Clo_DN-Unnamed_12
Caption: regulatory changes that are invisible to current analytical approaches. Thus, we generated healthy and T**2**  MSigDB enrichments for gene sets with altered centrality. (XLSX 14300 kb)
Genes (370): RPS6KB2, VHL, GSTM1, PIP5K1C, ZNF384, CLASRP, BCKDK, JAG2, PCSK7, CLPB, KBTBD12, NIPAL2, SLC35D2, GFUS, ZNF664, OTUD7B, MCAT, TRIM36, BCAR1, SLC25A30, CIAPIN1, TMEM129, DGAT1, EXOSC5, KDM2A, TRABD, LANCL2, PMM2, CIC, OCEL1, NOXA1, RANBP10, SPRY1, PEX26, ATRN, GATC, NDST1, NOL6, PIGO, TRIM62, HEXD, MAPKAPK3, ARSB, SLC22A9, AKT2, MAP2K3, KLRF1, ANAPC1, FMO5, RPS2, SHKBP1, EMSY, ATAD3A, SETMAR, STX5, GPRC5C, NADK, RPIA, INTS1, NCAPD2, LTBR, PHETA1, ORMDL3, ERF, CSNK1G2, MAPK7, SLC25A15, PTPA, TBC1D13, RPL39, MTA2, NAA60, IRAK1, FAM89A, FBP1, CHEK2, ITPRID2, ALAD, SEMA4B, TICAM1, TMEM223, SULT1A1, DHX37, WIPF2, GSTA3, CHAF1A, MRI1, MBD2, ASL, ZNF362, DDX6, SLC31A1, WIZ, STOX1, MIDN, PORCN, EDEM2, ZFAND3, SYVN1, MMACHC, DDX49, TFE3, NUDT22, ATP13A1, CAMK1, HCFC1, DPP9, DAGLA, NAA10, CCDC88B, HES6, COBLL1, PDCD11, BAP1, MGRN1, MTG1, SPTY2D1, MBTD1, SLC25A19, TBCD, NUP85, GNPTAB, AKAP8, GTF2H4, TAF1C, MTR, ATF7, WIPI2, NOM1, COQ4, RASL11A, FKBP15, PGPEP1, RAPGEF1, MEN1, TAF8, MPV17L, ZNF837, ORC1, IL17RE, DDX11, ZNF213, SPAG9, PABPC4, SPSB3, HM13, TCERG1, VARS2, SEMA4G, OXER1, MCCC2, MAD1L1, PPCDC, RNF167, HNRNPUL1, SELENOO, PROSER1, LIAT1, FZD2, SHPK, TMEM63B, PPRC1, FBLN5, GRHPR, SEC24B, ITPKA, ZNF710, RFT1, ARL8A, DHX34, NCOA2, CRAT, SRCAP, GFER, ZBTB7A, H1-0, TTC23, HIRA, EEF2K, GOLIM4, STIM1, GAK, USP42, AVPI1, ZBTB16, E2F1, ARHGEF1, TMEM134, SNRPA, ZFHX3, INTS11, ZNF444, BAX, RPS6KA4, PHRF1, ZMIZ2, REXO1, GET4, SNRNP70, RLIM, ZNF598, ULBP2, NME2, FYRD1, MON1B, ZNF768, HAMP, MLLT1, RPUSD1, MKNK2, PLEC, RIPOR1, ZNF609, UBXN8, MYBBP1A, SP1, CTNND1, POLR2H, TLCD2, PGAP3, INPPL1, CSRP1, SLC4A2, RNPEPL1, C11orf24, KLHL18, TTC31, BRAT1, TAF1D, RB1CC1, TOMM40, NET1, SRRD, JOSD1, CDR2, TOMM40L, ZNF577, SAMHD1, KHSRP, TRIM8, SETD1B, PARP10, DDA1, ARHGEF19, MAGOH, WDR13, GANAB, TCF19, SBF1, CCNE1, DMKN, PDSS2, TCFL5, PPP1R16A, IRF7, DDX43, OSBPL7, GGA3, FDXR, NPAS2, TMEM201, MUC4, CACHD1, CBX4, ZSCAN5A, PBX1, SCAF1, KLC4, TLNRD1, MGLL, CTIF, PRKDC, CTU1, DUS3L, RNF144A, ATF5, MRTFA, CC2D1A, TXNRD2, CDC34, SMPDL3B, ALDH2, FAM3A, SLC25A16, ARRB2, TRIB2, OPLAH, SLC39A7, CARM1, SLC66A2, CCDC120, TP53INP1, TP53I11, SCRIB, ATP2B4, ALDH7A1, FAM168B, GNPNAT1, NOP14, CTSC, HSBP1L1, ZNF440, ZNF524, ARHGAP21, ZNF326, HMGXB3, GSTM4, SLC2A8, SPAG17, CTDSP1, TTLL5, GPR137C, ZC3H7B, DELE1, SYMPK, DMWD, MBD6, POLR2A, NOC4L, KCNMB3, TTLL12, MUC3A, MLXIP, CES2, OGFR, BCL6, MED25, SARS2, POLR3H, APOBEC3F, ZNF629, U2AF2, EIF2AK4, PCNX3, CAMK1D, TTC38, BRD2, JMJD8, NEK3, ENGASE, PTK2B, SCYL1, NACC1, SH3BP5L, EMID1, MCM7, DECR2, MCU, POLD1, OTC, CROCC, H2AC6, SLC35E1, PTDSS2, H1-2, MCM3AP, PRCC, IREB2, MRPS16, RBPJ, DENND2B, DDX27, MPP7, SPRED2, FBRS, RPL22L1, UTP14A, RABEP2, OR2A7, BICRA
